Source: Rummagene, which extracts columns of genes from supplementary tables. Genes are given as human symbols even where the study used another organism, and not in the table's order.

Genes (10): CHM, DKC1, HCFC1, HTATSF1, MECP2, MED12, MTM1, NAA10, SMC6, VAMP7
Column: 12862_2014_267_MOESM2_ESM.xls-Daughter_heterozygous_SNPs-Unnamed_4

Genes (5): DKC1, MECP2, MTM1, SMC6, VAMP7
Column: 12862_2014_267_MOESM2_ESM.xls-Mother_heterozygous_SNPs-Unnamed_4

Genes (9): ATRX, BRCC3, DKC1, HTATSF1, MED12, MTM1, RGS1, SMC6, UBA1
Column: 12862_2014_267_MOESM3_ESM.xls-Loci_in_male_with_het_exp-Gene_Name

Paper: PMC4302592
